Source: Rummagene, which extracts columns of genes from supplementary tables. Genes are given as human symbols even where the study used another organism, and not in the table's order.

Genes (90): ACADVL, ACOX3, ACSM2A, ACSM3, AFG3L2, AIFM1, AK4, ALDH4A1, ALDH6A1, AMACR, ATIC, ATP5F1A, ATP5F1B, ATP5F1C, ATP5F1D, ATP5IF1, ATP5MC1, ATP5ME, ATP5PB, ATP5PD, ATP5PF, ATP5PO, BNIP3L, C8orf82, CBR3, CHCHD3, CHDH, CISD1, CKMT2, COQ8A, COX5A, COX6B1, DHODH, DHRS1, DLD, DLST, FAM162A, FTH1, GATM, GHITM, GPX4, HADHB, HIGD2A, HMBS, HSPE1, IMMT, KMO, KYAT3, LACTB, LETM1, MAVS, MMACHC, MPC2, MTCH1, MYG1, NNT, NT5C, NUBPL, OCIAD2, OGDHL, PDE12, PEX11B, PHB1, PHB2, PRDX4, RPL10A, SLC25A1, SLC25A10, SLC25A11, SLC25A12, SLC25A13, SLC25A20, SLC25A24, SLC25A3, SLC25A4, SLC25A5, SLC25A6, SLIRP, SNAP29, TCIRG1, TIMM13, TIMM22, TIMM8A, TMEM65, TRMT11, UQCRB, UQCRC2, UQCRH, VDAC2, VDAC3
Column: jci-132-156864-s045.xlsx-DE_proteins_human-Differentially_expressed_mitochondrial_proteins_between_TOMM7P29L_proband_and_control_fibroblasts
Caption: Supplemental table 1

Genes (87): ACADVL, ACOX3, ACSM2A, ACSM3, AFG3L2, AIFM1, ALDH4A1, ALDH6A1, AMACR, ATIC, ATP5F1A, ATP5F1B, ATP5F1C, ATP5F1D, ATP5IF1, ATP5MC1, ATP5ME, ATP5PB, ATP5PD, ATP5PF, ATP5PO, BNIP3L, C8orf82, CBR3, CHCHD3, CHDH, CISD1, CKMT2, COX5A, COX6B1, DHODH, DHRS1, DLD, DLST, FAM162A, FTH1, GATM, GHITM, GPX4, HADHB, HIGD2A, HMBS, HSPE1, IMMT, KMO, LACTB, LETM1, MAVS, MMACHC, MPC2, MT-ND4, MTCH1, MYG1, NNT, NT5C, NUBPL, OCIAD2, OGDHL, PDE12, PHB1, PHB2, PRDX4, RPL10A, SLC25A1, SLC25A10, SLC25A11, SLC25A12, SLC25A13, SLC25A20, SLC25A24, SLC25A3, SLC25A4, SLC25A5, SLC25A6, SLIRP, SNAP29, TCIRG1, TIMM13, TIMM22, TIMM8A, TMEM65, TRMT11, UQCRB, UQCRC2, UQCRH, VDAC2, VDAC3
Column: jci-132-156864-s045.xlsx-DE_proteins_human-Unnamed_3
Caption: Supplemental table 1

Genes (34): COXFA4, MT-ND4, MT-ND5, NDUFA10, NDUFA11, NDUFA12, NDUFA13, NDUFA2, NDUFA5, NDUFA8, NDUFA9, NDUFAB1, NDUFAF2, NDUFAF4, NDUFAF7, NDUFB1, NDUFB10, NDUFB11, NDUFB3, NDUFB4, NDUFB6, NDUFB7, NDUFB8, NDUFB9, NDUFC2-KCTD14, NDUFS1, NDUFS2, NDUFS3, NDUFS4, NDUFS5, NDUFS6, NDUFS7, NDUFV1, NDUFV2
Column: jci-132-156864-s045.xlsx-ETC_proteins_human-Differential_expression_of_mitochondrial_ETC_proteins_between_TOMM7P29L_proband_and_control_fibroblasts
Caption: Supplemental table 1

Genes (8): UQCC3, UQCR10, UQCRB, UQCRC1, UQCRC2, UQCRFS1, UQCRH, UQCRQ
Column: jci-132-156864-s045.xlsx-ETC_proteins_human-Unnamed_8
Caption: Supplemental table 1

Genes (12): COX17, COX20, COX4I1, COX5A, COX5B, COX6B1, COX6C, COX7A1, COX7A2, COX7A2L, MT-CO2, MT-CO3
Column: jci-132-156864-s045.xlsx-ETC_proteins_human-Unnamed_12
Caption: Supplemental table 1

Genes (14): ATP5F1A, ATP5F1B, ATP5F1C, ATP5F1D, ATP5IF1, ATP5MC1, ATP5ME, ATP5MF, ATP5MF-PTCD1, ATP5PB, ATP5PD, ATP5PF, ATP5PO, MT-ATP8
Column: jci-132-156864-s045.xlsx-ETC_proteins_human-Unnamed_16
Caption: Supplemental table 1

Paper: PMC9711873
